Paper: PMC11880532
Gene lists read by software from the paper's tables and supplementary files (Rummagene). Names were converted to human gene symbols, whatever the organism studied; row order is not kept.

Column: 41467_2025_57609_MOESM7_ESM.xlsx-Fig_5d-Fig_6d
Genes (8): COL2A1 PFKM GYS1 ENO1 ALDOA LDHA CAMK2A YAP1
